Paper: PMC5666840
Source: Rummagene, which extracts columns of genes from supplementary tables. Genes are given as human symbols even where the study used another organism, and not in the table's order.

Column: ijms-18-02159.nxml--Common
Caption: The genes induced by 3-MC in hFOB cells were summarized in **Table 1**  Gene expression induced by 3-methylcholanthrene treatment in hFOBCOL18A1OSTalphaCABP5GPR34ESR2COL23A1SLC25A24GRB2RUNX1IL1F8FGF5IL1F7CYP21A2CYP19A1OSMRMAPK8IP3ARSBCYP1B1NR3C2SULT1A4CYP4F3EPHX1
Genes (22): CYP4F3, MAPK8IP3, SLC25A24, COL23A1, GRB2, CYP21A2, CABP5, GPR34, ESR2, NR3C2, FGF5, IL36B, ARSB, IL37, SULT1A4, COL18A1, EPHX1, CYP1B1, RUNX1, SLC51A, CYP19A1, OSMR
